Paper: PMC13638702
Gene lists read by software from the paper's tables and supplementary files (Rummagene). Names were converted to human gene symbols, whatever the organism studied; row order is not kept.

Column: v1.xml-Table_1-Gene_name
Genes (9): ATF6, CD163, CD68, CD86, IL6, NLRP3, NOD2, ORMDL3, ULK1
